Paper: PMC12526841
Source: Rummagene, which extracts columns of genes from supplementary tables. Genes are given as human symbols even where the study used another organism, and not in the table's order.

Column: sensors-25-06070.nxml-Table_3-Object
Genes (5): C4A, C6, C5, C3, C2
